Paper: PMC10663960 (part 2 of 4)
Source: Rummagene, which extracts columns of genes from supplementary tables. Genes are given as human symbols even where the study used another organism, and not in the table's order.

Column: mmc2.xlsx-A498_RCC4_up_3D_vs_2D-RCC4
Genes (1578): PLOD2, WWC3, GLB1L, SETBP1, RSPH1, TIAM1, CCDC159, VDR, AICDA, CFAP90, ACVRL1, REEP6, TENM1, DTX3, HCFC1R1, RPS6KA6, TRIB2, TNFRSF11B, ACTN2, PIGP, SFXN3, DLX4, TCN2, GPANK1, CFB, TP53INP2, RASSF4, ITGB7, MYADM, PCDHB15, ANKRD55, BICDL2, DNASE1L1, TMEM25, HES7, CACNG8, FBXO41, WEE1, TLR1, ZNF277, SCG2, SEPTIN3, CCNL1, PCDHGC5, KCNE3, VEGFA, THRA, PLEKHH3, PSD2, ITGB4, OPRL1, MB, HHIPL1, NAT16, POU3F1, PCDHGA11, RAPGEFL1, CDKL2, GYPC, NFATC2, C2, ENPP5, CD74, ANO9, HDAC5, GALK1, TMCC3, GNG2, STAC3, ICAM5, ERMAP, WFDC10B, RSPH4A, C11orf96, PILRA, FGF5, ZNF844, HSD17B14, ANO8, REC8, NBDY, NR1H3, NAB2, MINDY1, PCDHA10, ZBTB25, ZNF843, MAP10, ARSD, SLC22A17, IL1B, CA11, ARC, KLHDC1, FXYD5, ZNF391, ANKRD42, CCDC183, BMF, CYTH2, CCDC136, DUSP19, PCDHB10, CBX7, MED19, EGR2, VN1R1, PCNX2, LMOD1, LSP1, MTHFR, STN1, WDR31, CARMIL3, NPTXR, LRRC4B, FXYD6, INSIG1, SLC26A11, RORA, TMEM158, DUOX1, NR4A2, TTC23L, CRACR2B, HRK, SPSB2, TMC7, TBX6, KAZALD1, CCDC88B, SPSB3, CRYM, SYTL4, RGS3, ADTRP, OR2A4, CCDC74A, CCDC110, CFAP53, LRRC73, CAMK2N1, OTUD1, HYAL1, PIM1, GLMP, VASN, TCHH, CCDC148, LYRM9, GPD1, SHOX2, DAB2IP, GBP2, PPP1R1A, CREG2, SLC22A4, IRF2BPL, EXD3, NUDT7, ORAI3, GDF15, CFAP251, KRT32, ESPN, RTL5, TSPAN31, GPR132, HLA-G, TPP1, CSF1, MPG, KCNH3, IRF7, IRF9, RNF32, SLC17A7, RAB41, KCNE2, INAFM1, LAMB2, TMEM88, APH1B, MAP3K12, PLXDC2, TOM1, SCART1, RNF144A, TGFA, SLC1A3, TMEM269, PTGFR, ID2, LAT, SPAG17, TGFBR2, SEMA4B, CDON, LZTFL1, CBX4, HIC1, WFDC3, SPATA7, CAMLG, PAQR5, LACC1, CYP4V2, APOBEC3F, ATP6V1G2, KCNB1, CACNA1G, MCF2L, PLXND1, BRD3OS, SLC4A3, MYL5, FOXS1, TLCD2, DGKI, DTX1, LINGO2, BDH2, WDR91, AK9, NCOA7, ELMO3, ZNF524, CXCL14, FGF14, OBSCN, TAMALIN, MMP1, DNAI7, CFAP206, SYNGR1, APOL3, RASGEF1B, SLC6A13, BAIAP3, PRSS27, KLHDC8B, GNG7, H1-2, NALCN, PROCA1, GSAP, PCOLCE2, FBN1, NKX3-2, MMP14, CFAP91, TTC29, FAXDC2, IFI16, ALDOB, C8orf34, CACNB3, GAB3, PRIMA1, PTGS2, THBS2, PCDH12, TP53INP1, ANGPT4, CFAP43, GDF7, ETV6, CFAP300, PLPPR2, NLRC3, CACFD1, PDZD7, SERPINF2, TMEM150C, C16orf86, PACRG, PRKCG, LMO1, SRCIN1, TTYH2, EFNB1, DNAJB9, SLCO4A1, RCN3, GABARAP, SALL2, TSC22D1, MIOX, RIMBP3B, FCGR2A, DRC10, PLA2G4C, GLIPR1L1, PBXIP1, LEMD1, WDR45, NMB, CYTH4, PORCN, PIGV, DUSP4, ST8SIA4, RAET1G, PLLP, MAPK15, MAFA, RINL, RAB13, CFAP69, FRAT1, DENND6B, RGL2, RSPH3, CYP26B1, TSPYL2, HSD11B2, PLIN2, OSCP1, SLC44A2, AQP3, GJA3, INO80B, POLD4, SLC22A11, TNFRSF11A, DNALI1, PRRT1, ERLN, HCN3, SATB1, CBARP, PTPRS, B3GNT9, STEAP1, GRIK4, TLE3, FAM161B, MLF1, CCN3, OSCAR, SBSN, MAMSTR, MAN1A1, SPAG4, GLYATL2, DNAAF3, FOS, FCHSD1, GPX5, CFAP57, THAP2, APC2, MAFB, GABARAPL1, EPAS1, PPP1R15A, SFR1, TM4SF19, TMEM107, NCKAP5, SOCS1, PTGS1, PROB1, TF, SMIM14, H2AJ, GPR146, FXYD2, KLHL4, SERPINA1, RASA4, SYT12, HOXC10, GPR68, GPR35, ARID3C, ZMYND12, SERTAD1, NKD2, TPPP3, CATSPERG, PHYHIP, MPZL2, CP, GSTM2, ZNF630, SEPTIN1, FAM13A, FBXO2, MYH7B, TCP11, TSLIG3C, PLAT, INKA1, IFI44, GRIN3A, SLC27A3, DDR1, TCEAL8, FRAT2, CCDC28B, DEPP1, IL21R, LOC400499, TMEM135, CYP1B1, SDCBP2, SMOX, BHLHE40, SNAI2, LOC730098, FHL1, JHY, OLFML3, YPEL1, AQP1, ST6GALNAC6, TGM5, AMY2B, NEDD9, TRANK1, PER2, KRT86, C17orf113, FRMD3, SCNN1D, F3, NRN1, APOBEC3D, PCDHGB7, GRAP2, PPT2, TM7SF2, RNF149, TMEM38A, PCDHA4, AZIN2, ACTA2, GOLGA8N, LGALS3, MYLIP, H2AC25, ZSCAN18, VWA5A, HTRA1, N4BP2L1, PLEKHA1, FUZ, MOAP1, SLC5A2, PCMTD2, PDK4, LRRC39, ZNF331, FAM8A1, MARCHF2, PHETA1, H1-10, TTLL1, SHISA2, CFAP44, PLCH1, TMEM178A, POU3F3, KLRC1, LRRC23, LIPG, RCBTB2, MEF2D, ZNF596, HLA-E, ABCA1, LAMB4, PCMTD1, SGK2, ENPP3, GNRH1, FER1L5, ATP8A2, ANKRD18A, STKLD1, SIGIRR, TK2, GRIN2A, CERS1, PRR36, EFCAB12, JMJD7-PLA2G4B, GPR183, TCN1, ARL4D, PCDHGA10, ZNF432, RAB24, ALDOC, TCEA3, C11orf65, CLEC4E, PBLD, HAVCR2, FAM151B, TSNARE1, TCF7, HLA-DMA, ITPR1, ZNF711, IRAK2, UBALD2, DCST2, LRRK2, DSCAML1, GLYATL1, AK5, PER3, NOXA1, BRINP2, ZC3H6, AK8, LRGUK, FBN2, PREX2, MOB3C, HECA, CEP126, GPRASP3, RSPH14, KANK3, ITPKA, RIBC1, PLEKHG1, OR10Q1, IFITM1, GRAMD1C, PIERCE2, MSC, CCDC30, PIH1D2, VAMP1, CCDC71L, PC, RNF212, FN3K, HMGA1, SLC38A5, PGBD1, TSPAN10, HEXD, FAM47E, SH3BGRL, SLC25A37, TRO, GLI1, SEMA4G, MMP9, PPL, ACSS3, FOXD2, EEF1AKMT3, PTH1R, IGFBP5, EIF4EBP3, CTSF, EGLN3, ADAM19, STEAP2, EVA1A, ISLR, S100A3, H2BC15, KCNMB4, EMX2, DAPK2, WNT7B, MMP25, SMIM3, SLITRK2, SLC13A4, MTMR11, COL17A1, TUBG2, BTC, NLRP1, NR4A3, PHF1, AFF3, COL7A1, UCN, MTSS1, HILPDA, TMEM255B, CNTNAP3, CEBPD, ZNF487, PRDM8, RIC3, DISP3, FAM227B, KCNQ3, MYO15B, OAF, CFAP54, SPATA6L, WHRN, RAPGEF5, CD82, CBLN3, ZNF610, PADI3, CMBL, CATSPER1, TBX19, C6orf118, MAPT, CAPN5, TLR5, ETNK2, CIART, RASD1, KCNT2, IGFL1, C19orf38, PHLDA1, TMEM229B, IRF1, ARRDC4, SCN3A, SOX9, ACBD4, CHPF, PCSK4, BCL6, TLE6, C19orf81, CTRB1, PRKG2, SPOCK2, RNF128, PLAU, DRD4, EMP1, TRPT1, MMP2, AMBP, VEGFB, ZNF546, NRTN, UBA7, ZNF547, ARHGEF6, ATP1B1, NKPD1, TESK2, FPR1, PIP5KL1, TXNIP, UNC5B, AFF2, KLF10, ARL4C, TTC9B, OSR2, THBS3, KLF4, ODAD1, GALT, LRP4, STC1, PTPRH, CPNE5, LBX2, ZNF467, ZNF581, ASMTL, TMEM51, EBF4, STAP2, CAPN12, OSR1, CCDC102B, DNAH6, SLC24A3, C1QTNF3, KLF2, ERBB3, PMP22, PAQR8, MIDN, SOX13, CDC42BPG, ZNF385C, SLC6A12, ODAD4, SHFL, GALNT9, HSD11B1L, GPSM3, ENKD1, LIN7A, PLAAT4, PRKCQ, MARCHF9, ZNF19, PCDH1, CTHRC1, ZFP2, VWA1, FOXO4, MAFF, TMEM273, C2CD4C, UNC5CL, A4GALT, KNDC1, ZNF836, PIWIL4, ZNF233, BCL11B, ING1, BACH2, ABTB1, EHD3, TRIM66, SPINT1, FOXA2, DBP, PLEKHG5, RPS10-NUDT3, COL22A1, TSC22D3, RAB2B, EVA1B, SGSH, CD300LB, ANGPTL4, WBP2NL, IL18R1, LSMEM1, H3C10, RGS9, IGDCC4, FAM131C, SEZ6L2, ZNF345, P2RX4, ST6GALNAC4, BTBD19, ITM2C, RUNDC3A, KCNG1, ENO4, SLC9A9, ZNF396, ETV1, TBC1D3L, SDK2, ADAMTS10, CDNF, PLSCR4, TMT1B, USP27X, CHI3L2, TNFSF13B, PGGHG, TRIM9, SAXO4, NMRK1, SLC12A6, GPRC5C, BEX4, ITGA7, CREB3L4, CLEC18B, SPATA17, LIPH, ING4, GRM8, LMBR1L, NHLRC1, DDIT4, VMAC, ZNF20, ZNF862, SPATA24, HLA-DQB1, TBC1D8, ZDHHC1, NR3C2, ZNF136, PIK3IP1, ARHGAP22, ZNF821, C1QL4, MAP1A, CHD9NB, C1RL, DLK2, RASSF9, IRS2, IFT70B, TBX3, SLC2A3, RASIP1, BEAN1, CDCP1, CLIP2, PAG1, SEMA4D, KCNF1, SHANK1, STK16, ZNF25, STON1, DIO1, DNAAF1, PTHLH, CNIH3, MRPS6, SYBU, PTPRU, CA14, AK7, DHRS3, PDE6B, RAB3D, ZNF517, FIBCD1, XDH, CKB, CLEC2D, ATP2A1, CCDC3, CCDC122, SLC2A11, TMEM91, MAF, SLCO2B1, DPY30, LRRC37B, CDK18, ADHFE1, LIMD2, PLA2G6, RAD9B, IGBP1, COL11A2, ITGAX, SLC49A3, DYRK1B, SMIM29, CCR1, DZANK1, ELK3, BHLHE41, NME3, KDM6B, KLC4, BTBD8, CCDC127, TRIB1, PCDHA5, SPRY2, KRT79, HACD4, SYNGAP1, H1-0, MME, TIPARP, CPA6, CALCOCO1, EPHB6, CD40, DRC7, TMEM74B, RASL11A, C3, ADM, EFNB3, SLIT2, TMEM140, COL6A1, SERPINA5, NAA80, TGM2, SIGLEC15, MRC2, TMEM220, P2RX7, TTC21A, DACT3, CD68, MOB3A, PTPN22, SMIM10L2A, MSRB2, SLFN5, CRYL1, CUBN, STING1, GFRA2, VKORC1, HLA-F, PPM1N, EGR3, FBXO32, MYH13, ANTXR2, ITGA10, FLT3LG, H2AC8, CIITA, CLTRN, C1QTNF6, DISC1, IL33, SHF, CA12, H2BC12, TMEM252, EPSTI1, DNHD1, MAML2, APOC1, YPEL2, PLEKHA4, WBP1, ACSF2, APOE, HBP1, ARMH1, ZNF497, UCN2, RCOR2, DNAJC4, CCZ1B, DERL1, STPG3, ARG2, ST3GAL1, KCP, NRXN2, DOC2A, BCAM, TLR4, HAS3, CDC42EP5, PCDHGC3, SLC25A27, GSTM3, TLE2, ATG16L2, ZFPM2, EPOR, NEURL2, IL4I1, FOXO1, LDAF1, STARD10, AQP4, GHR, CASP1, TSPAN32, ENDOV, NHSL2, CRYGS, ADPRM, UPB1, SLC16A4, RAB7B, GRAMD1A, SYT11, RTN4RL2, CALCRL, CDK20, TNS1, EVI2B, MR1, MEIS3, ANG, RTP4, TSGA10, SSC5D, HPCAL1, PCDHB16, BRSK1, JARID2, ABCD1, C19orf18, TNNT1, CAPS, DDIT3, LAMA4, VGF, TYMP, SH3PXD2B, CCDC144A, PCDHGB2, ESRRG, SMPDL3A, ZBTB20, JUND, H2AC6, TNFSF4, C1S, TCEANC, PKIG, TFPI2, IGFLR1, ZMAT1, H2BC21, ADAMTS13, FCGRT, NT5M, COL6A3, IDUA, PGPEP1, WNT6, AGTRAP, SPDYA, FAM227A, FHL3, TMEM132B, ID1, HTRA2, DNAH1, DLG4, DMBT1, RAPGEF4, TMC4, SGPP2, BTN3A2, TNFSF12, L3MBTL1, GJB2, IGSF22, RIMBP3, CCDC184, CYP4F11, COL23A1, INSR, C5AR1, CEBPB, ENKUR, SSPN, THBS4, FRRS1, SLC9A3, ZSWIM4, ADAMTS2, PLEKHG4B, SPSB1, LURAP1L, ZNF454, CXXC4, CLSTN3, H4C8, GOLGA8H, TENT5C, C10orf90, KMO, PLEK2, NPAS1, AZGP1, OPN3, IFIT1, CALB2, TMEM225B, STEAP1B, KLHL24, PLA2R1, JUNB, CRY2, BBOF1, H4C9, SNAI1, NAPSA, AKNA, RNF125, IRF6, TENT5A, CLEC2B, GDPD1, ZEB2, GOLM2, C3AR1, PCDHB11, C12orf76, PSORS1C1, GPR153, PCDHB12, DGKA, SCARF1, DYNC2LI1, ITM2B, NGEF, GPER1, EEIG1, MATN1, ZMYND10, PCDHGA9, BATF2, TACC2, DUSP5, CCDC28A, BLACAT1, GOLT1A, CCT6B, ITGA2, ITGA3, TMEM121, SLC44A5, PLK3, YPEL3, SERPING1, CRLF2, ARHGEF25, RUNX3, OCEL1, RGS17, ZNF474, HSD17B2, COL1A1, NR1D1, LTBP4, SLC9B1, LYPD3, POLN, PCDHGA4, SPTBN4, NR4A1, CFAP119, MMP24OS, CD14, RGL3, SNTB1, ZP1, TINAG, AKNAD1, ARHGEF2, SLC2A12, NFKBIL1, JAK3, CCDC158, TNXB, VSTM4, PTGER4, RAB37, FBLN7, IQUB, PHLDB3, PTGER2, MAPK8IP3, SMIM1, LRRC27, PLAG1, SPACA9, SLITRK4, CSF1R, SAT1, HSD17B11, ZNF404, HMGA2, CTSB, CLIP3, ITGA2B, ZFYVE28, SULF1, OLFM2, ZNF397, CD22, CFAP210, AGAP2, ATF3, SEMA3A, HPCAL4, CSRNP1, ISG20, DUSP6, BFSP1, SWI5, CRTAC1, KLF9, SHC3, FBXL15, H2BC5, SLC34A2, KCNJ15, PTK6, IFITM10, PCDHGC4, SCN3B, ARSL, PGF, SEL1L3, RIN1, FBXO6, HES1, FOXL1, TUBB4A, TMEM232, PPM1M, DNAL4, LMNTD2, CPAMD8, GABRB3, ZNF214, ADGRB1, ANK1, ABO, DNAH17, FMN1, LOX, CD209, SLC2A4, ZNF469, CCDC146, EFCAB13, CARF, ZHX2, ECE1, SPRED3, SPEF1, SIRPB1, CCDC191, ARRB1, SRGAP3, ROM1, BTG1, PLXNA4, ETV5, ECM1, LAMB3, CORO2B, DEPTOR, THBD, IL1R2, ADAM8, GAS7, ZNF224, MAST1, NT5E, KLF5, DALRD3, CDHR4, SPRY4, PCDHGA12, ANKH, ULBP1, LY6G5C, PIERCE1, NYAP1, SARM1, SHISA4, CCDC180, TMT1A, GEM, PNRC1, SPOCK1, COXFA4L2, GNG11, C1R, MAPK13, MAML3, TRPM8, ZFP36, C17orf100, BACH1, SNX15, ZNF585B, KCNK12, FAM228B, SLC60A1, FN1, PALM2AKAP2, GLUD2, SULT1C2, CFAP20DC, LNX1, CFAP96, ID4, EFNA1, IL10RA, OLFML2A, GRK5, ACCS, OAS1, KCNN4, PRRT2, LAMA5, CFAP276, PER1, KLHDC9, TNS2, ZNF572, DNM3, AGMO, KCNK3, PTP4A3, HSPA6, ADAMTS14, KLHL15, CCDC74B, MYO5B, FOXQ1, IGFBP3, SLC37A2, PRODH2, CDK5R2, GLUL, KCNE4, ADAM11, PINLYP, JAM2, RNF39, UNC79, GOLGA7B, THNSL2, ZNF358, SLC15A4, ZNF688, PMM1, GFAP, C1orf56, DNAJC18, CRTC1, LOXL3, TREM1, MST1, COLGALT2, IL11RA, FAM229B, H3C6, ZNF334, ARSA, MEGF11, APOBEC3G, IL17RE, HLA-DRA, RASGEF1C, ATOSA, DENND2B, ANKRD37, RNF208, PPP1R3B, SERPINA6, VWA7, ASAP3, KCNK9, CCDC87, GATA6, GHDC, NEK11, MDK, CMTM3, BANK1, PTPRN, CHST1, ODAD3, JOSD2, SOX6, CREBRF, PROS1, TRAF3IP2, KCNC3, ACSBG1, RNASE4, CD72, PCDHB13, RASAL1, SEPTIN5, CDKN1C, AMPD3, SOD3, MAK, PCBP3, ZNF284, C11orf86, GPRASP2, EIF4A2, NDRG1, TPGS1, PRRG4, GPRIN3, IFI44L, TNFRSF10C, CARD19, PLPPR5, PLCD1, METTL27, MSS51, IL17RD, TEX22, FBXO15, SNCG, RHOV, ZNF880, LRRC75B, PPP1R14C, PITPNC1, ACKR3, SKAP1, EFCAB6, DRAXIN, NBPF14, VGLL4, NATD1, MEFV, ETV4, NAGS, NBPF19, RILP, ZNF846, IGFL2, C12orf57, C7orf57, VPS37D, ZNF540, VCAM1, SCG5, ITPRIP, EBI3, DYNLT4, FOSB, TEF, GGN, BTBD16, DRAM2, FOXJ1, BTN3A3, TMEM116, ASB2, SLC5A3, SNED1, FAM43A, ARHGEF3, ARRDC3, PPIL6, PIP4P2, GABRE, RGS2, TSNAXIP1, AMDHD1, ANKRD34A, SH3BP2, FBXO39, KLHL14, DIPK1B, MNMIP1, KRT3, PCDHB4, OAZ3, TTLL3, MEF2C, IQCN, CMC4, PLAUR, CIRBP, MAGI2, F2, TSPAN9, TPPP, CHST2, TMEM145, SLC9A7, EEPD1, RRAS, FAM229A, RERG, VNN2, GSN, IGIP, ZNF425, CACNA1E, APBB1, SNAI3, RBCK1, ZNF548, ELOVL6, SEMA6C, NOP53, PSD4, ETFBKMT, PDLIM2, SLC5A12, HSBP1L1, S100A6, TCAF2, DAND5, FAM89B, WDR88, DNAAF11, LMTK3, RHBDL2, PMEL, PGM2L1, NOTCH4, PPFIBP1, HEY1, GPR55, TBC1D17, LGALS9, ERFE, TTC39A, TIMP1, CRIP1, CTSO, CCDC40, DOK6, SERINC2, AGBL2, PLEKHH2, KATNAL2, PCOLCE, SH3BGR, ADGRF3, FAM20C, RFX3, SLC25A45, SPATA2L, GFPT2, NDST3, CLMP, KIZ, PARP3, CIMAP1B, TMEM243, ACSM5, SEPTIN4, INTS6L, ADAMTS7, DNAI4, HNMT, MAPK3, STX1A, FAM167A, TCP11L2, WDR19, ADAM28, PNPLA7, RGCC, ZFYVE19, ANXA9, IRF2BP2, KIF12, FSBP, ARMCX1, LTB4R, ACP5, CCND1, YPEL4, CATSPERH, ZBTB7C, ADGRE5, LTBP3, COL6A2, INAVA, NOG, ATXN7L2, PADI1, MUC12, CCNB1IP1, LENG9, MMP11, MXD1, RASA3, ZNF324, IKBKE, DNAH7, LRRC31, HS3ST3B1, IFI27L2, SLC27A1, CLDN18, PTK2B, CHGB, GAD1, FCRLB, TCEA2, GSDMB

Column: mmc2.xlsx-A498_RCC4_up_3D_vs_2D-RCC4_3
Genes (1576): SLC4A3, CP, PCOLCE, SOD3, NEDD9, RORA, TNFRSF10C, KRT3, HCFC1R1, H2BC15, SPATA17, DZANK1, RSPH3, TBC1D3L, ARHGEF2, SLC38A5, ZNF585B, TMEM25, GRK5, CFAP90, MAP3K12, ZNF844, TNS1, IFI16, CACNA1E, LENG9, SHOX2, ENDOV, PPP1R15A, CEBPB, AMDHD1, SLC37A2, PCDHB10, EBF4, ZNF880, HACD4, LRRC27, PER3, VCAM1, ZNF331, C17orf100, TM4SF19, TMEM88, THNSL2, PTGER2, KLHL14, TSPAN32, ZNF396, NATD1, TMT1B, SLC9A7, PLAG1, CCDC184, LY6G5C, ZNF345, VEGFA, CHGB, APOBEC3F, ELK3, PRKCQ, BANK1, ZNF517, GPRASP2, C11orf86, DLK2, GPANK1, TBC1D17, SRGAP3, DTX3, ELOVL6, ANKRD42, PLAT, PILRA, SPSB2, MTMR11, CDK18, IRF9, JAM2, LRRC39, DEPP1, RAET1G, SLC2A4, LMO1, KCNE4, DNAI7, PROB1, SNAI1, AZGP1, TENM1, NT5M, TEF, ALDOC, S100A6, MSC, OSR2, LTBP4, GGN, PIERCE2, DISC1, PROCA1, CRACR2B, OAZ3, DAND5, LIPH, LAMA4, AQP3, ADAM8, KLF5, EFCAB6, SH3BP2, IL21R, RAB37, DNAJC18, NEK11, DNAL4, PREX2, KCP, RTN4RL2, ZBTB7C, IQCN, INO80B, SLC22A11, NCKAP5, CNTNAP3, RERG, GABARAP, F3, PBLD, BACH2, RIMBP3B, COL7A1, LRRC75B, AKNA, RFLNA, TESK2, MSRB2, DDR1, RNF125, PCDHGA10, CD74, RIBC1, DDIT4, ZNF214, ZFP2, GOLGA7B, KLF2, SLC25A27, LACC1, ST6GALNAC6, VWA1, PMP22, IRF1, PAG1, MED19, RASGEF1C, KMO, SULT1C2, DTX1, LMOD1, C5AR1, MIOX, SEMA4D, SCARF1, COL1A1, ZNF630, CLIP3, THRA, RASA4, IL17RD, STAP2, APC2, SLC24A3, ZNF540, ABO, INAFM1, CFAP43, PTK6, EHD3, SPEF1, ACSBG1, OCEL1, GABRE, TTC21A, VWA5A, DLG4, PPIL6, CEBPD, LAMB3, CLTRN, CFAP54, SPTBN4, LRRK2, KLRC1, ZNF358, IGDCC4, ZNF581, PCSK4, PPP1R1A, APH1B, CCT6B, MT-ND1, STK16, ZC3H6, SNTB1, ZNF843, PRDM8, SLC2A11, PTPRS, IFIT1, C1QTNF3, CALCRL, IGIP, NAPSA, PHF1, MARCHF9, PGM2L1, BTBD8, DNAH17, TGM5, TMEM140, PLEK2, AK7, H2AC25, FMN1, STEAP2, PRODH2, ISLR, ZMYND12, CYP4V2, THBS2, ZNF19, ANXA9, TSPAN9, NPTXR, MLF1, NALCN, CIART, N4BP2L1, APOBEC3D, CYP4F11, ZFYVE28, FOXA2, NBPF14, PCDHA4, LRRC23, MOB3C, TAMALIN, CFAP300, LRRC73, MNMIP1, ARID3C, ETV5, CCDC183, FOXJ1, ZNF836, KLHDC1, NOG, SPOCK2, BDH2, AGAP2, FCRLB, SLC25A37, H2AC6, AQP1, SLC5A12, DNAAF3, UPB1, PDLIM2, OAS1, MT-ND3, FOXQ1, RIC3, HLA-G, TCN2, C10orf90, TMT1A, MAML2, RPS6KA6, CCZ1B, GDF15, PPFIBP1, CPA6, ANO9, GABARAPL1, SLFN5, IFITM1, RGS17, PPP1R3B, MT-CO3, SLCO4A1, CCDC146, RNF149, ENKD1, RGS3, TLR1, FN1, PCOLCE2, FBXO2, TCEA2, CYP1B1, BCL6, UBALD2, CD82, CFAP53, SPATA6L, GALK1, CXCL14, ERLN, FAM8A1, CA11, ABTB1, CHI3L2, THBD, PTPRN, CREB3L4, GYPC, THAP2, TTC39A, SFXN3, ANKH, PTK2B, KCNG1, GEM, WDR88, H1-10, ZNF25, ABCA1, TLR5, ANO8, APOE, INSR, IRF2BP2, MAPT, UCN2, DNHD1, TMCC3, AK5, TCHH, CDCP1, PDZD7, SYT11, CACNB3, ROM1, RASSF9, SLC13A4, COLGALT2, ANKRD18A, ZNF277, IRF6, CCDC122, WDR91, GPR132, PMM1, CRYGS, SH3BGRL, ZDHHC1, HLA-DMA, STARD10, DOC2A, HNMT, INAVA, TYMP, MOB3A, BFSP1, PCDHA5, SHISA2, HSD17B11, NAB2, KLF4, PCDHGC4, LOX, MMP1, RASAL1, SLC22A4, CD14, OPRL1, CIMAP1B, PLPPR2, TPPP3, KCNH3, GAS7, GFRA2, VGF, TCF7, MRPS6, GLB1L, TTC29, SLC22A17, HLA-DRA, EGLN3, KLF10, RILP, HSBP1L1, LEMD1, COL11A2, TNS2, INKA1, MAPK15, DCST2, IL1R2, EPSTI1, TOM1, SPRY4, DNAAF1, STEAP1B, C11orf96, FGF5, TBX19, CTRB1, MXD1, ADGRB1, GOLGA8H, BBOF1, ISG20, DNAH1, FPR1, AICDA, ZNF524, RNF39, HHIPL1, TMEM135, NYAP1, SPRY2, FAM227B, HSD11B1L, DRC10, SPOCK1, FUZ, FBXO15, STAC3, RINL, MAPK13, ITPRIP, IQUB, DHRS3, CDK20, TRPT1, CCDC87, NR4A2, ACTN2, ITGA7, TMEM243, JUND, LTBP3, MARCHF2, IGSF22, KIF12, GPD1, NFATC2, STC1, HPCAL4, SYNGAP1, PACRG, PRRG4, RIN1, CLIP2, CD300LB, WFDC3, GPRC5C, TCP11L2, TSPAN10, S100A3, KANK3, CCDC144A, POU3F1, CAMK2N1, NOTCH4, NR1H3, H2AJ, KCNK9, DNAJB9, MYO15B, ADAMTS7, NRTN, PLCH1, GPR153, FRMD3, OBSCN, GPR55, NUDT7, ZNF688, MAGI2, CCDC159, EEF1AKMT3, MYH13, EFNA1, GRIN2A, CA12, ID2, PTGER4, PHLDB3, CSF1, SLC16A4, TGM2, ATP2A1, ARSL, HBP1, CCDC110, RHOV, CTSF, SLC5A2, SERINC2, MEF2D, NCOA7, MB, ADTRP, TIAM1, MPZL2, ADAMTS10, SIGLEC15, TMEM269, IFI27L2, PNPLA7, CDKN1C, MMP24OS, REC8, DUSP6, PLOD2, MIDN, ATP8A2, MAML3, RNF144A, ANKRD34A, TTC9B, YPEL4, PCDHB16, CCDC88B, CPNE5, CAPN12, IRAK2, MMP9, TCEA3, TMEM158, MME, SERPINA5, ZNF546, RAPGEFL1, AGTRAP, TM7SF2, DENND6B, SMPDL3A, SIGIRR, ARMCX1, KLHDC9, CCDC148, ARG2, FAM161B, CCDC39, PGF, DAPK2, ANKRD55, ZNF610, MAFF, OSCP1, SLC9B1, ZNF284, STON1, SCART1, CFAP69, RAPGEF4, LMNTD2, ARHGEF3, MRC2, SLC34A2, GDPD1, LYPD3, C19orf38, SOD2, STN1, PDK4, ZSCAN18, TMEM273, IL1B, KCNB1, ID4, C1QL4, ULBP1, SKAP1, TBC1D8, RGS9, SLCO2B1, TMEM229B, GPRIN3, CSRNP1, SLC12A6, COL6A3, SLC2A3, OAF, EVA1B, RFX3, ZNF425, HSD17B14, SEL1L3, NOP53, WHRN, SLC44A5, SCG5, KCNF1, ZSWIM4, ADAMTS2, HLA-E, MMP14, CNIH3, KDM6B, ITGB7, PRSS27, CHPF, STING1, PER1, HLA-F, USP27X, APOL3, PLEKHG1, PLEKHH3, MOAP1, ZMYND10, FAM20C, DGKA, GFAP, LMTK3, COL6A1, WDR19, LRGUK, CIITA, RIMBP3, PRR36, HLA-DQB1, INSIG1, LURAP1L, SHFL, CEP126, TMC7, WBP2NL, BTN3A2, SSC5D, CDC42EP5, ADPRM, FRRS1, POLN, ATG16L2, MAPK8IP3, CRY2, SLC60A1, PRIMA1, WDR31, PLAAT4, UCN, CRLF2, LRRC31, TNFSF12, RAB7B, WNT7B, AZIN2, PIM1, H4C8, JOSD2, RCOR2, CTSO, NGEF, H2BC12, UNC5B, ANKRD37, BEX4, C3, YPEL3, ITGA2B, GLYATL1, PLXDC2, LYRM9, KNDC1, TUBB4A, FSBP, UBA7, LZTFL1, TACC2, PCDHGB7, TBX3, BCAM, JMJD7-PLA2G4B, PIGV, COL17A1, SLC6A13, LGALS3, NRXN2, SERPINA1, ZNF572, BATF2, SDCBP2, RGL2, ARRB1, JHY, PLEKHG5, CCDC71L, ACP5, ECE1, FBN2, PC, SERPINA6, PCDHGA9, ZHX2, LBX2, C11orf65, ZFPM2, IGFBP5, ICAM5, RNF212, CFB, CRYM, SH3BGR, TRIB1, ZBTB25, ACVRL1, ADAM11, STKLD1, ZNF862, DIPK1B, CBX7, SMIM14, FOSB, ARL4D, CDHR4, DUSP5, SOX9, LOXL3, SCN3A, ZNF404, CFAP251, PRKCG, ITPR1, NBDY, DERL1, DIO1, CATSPER1, SLC17A7, EBI3, C1RL, MEIS3, GFPT2, ACBD4, FAM13A, PCDHGB2, CYP26B1, ACSS3, SPATA7, KLF9, UNC5CL, TIPARP, SHC3, RAB3D, PORCN, TF, ZNF497, DUOX1, LRRC4B, WNT6, C1R, CRTAC1, NAGS, ACTA2, WDR45, NFKBIL1, SLC15A4, HCN3, SEMA4G, SWI5, ODAD1, EFNB3, ORAI3, SRCIN1, H2AC8, KRT79, FAM151B, CCDC136, VSTM4, TCP11, DALRD3, CCDC28B, PCDHB12, ITGA2, ACSF2, PLA2G4C, NMRK1, XDH, KLHL4, H2BC21, CPAMD8, IKBKE, GRAP2, GLI1, CCDC74A, SEMA6C, EGR2, HMGA2, BLACAT1, H2BC5, PCBP3, SLC27A1, B3GNT9, C12orf57, CD40, ECM1, EFCAB13, EIF4EBP3, CCDC180, ING4, NT5E, PIP5KL1, GLYATL2, BTN3A3, EFCAB12, CTHRC1, IL4I1, SLC27A3, PNRC1, KCNE2, ZNF821, PCDHGA12, NAT16, KCNJ15, MTSS1, P2RX7, SIRPB1, INTS6L, ZNF469, GNG11, ELMO3, CBLN3, ATP1B1, ITGAX, SERPINF2, ZNF547, AK9, PCDHGC5, HTRA1, SPDYA, TTLL1, IL33, SHISA4, GRIK4, EMX2, CCDC102B, ZP1, GHR, APBB1, NEURL2, TMEM132B, MYL5, FER1L5, A4GALT, NR4A3, TRO, DENND2B, ZNF385C, CCR1, GSAP, SPINT1, ACKR3, RPS10-NUDT3, SPATA24, CBARP, PTP4A3, CORO2B, CFAP57, TCAF2, ING1, PPM1N, TP53INP2, PGPEP1, FOXO1, TK2, FOS, FAM227A, EXD3, OLFML2A, SGPP2, TSNARE1, C1orf56, MYH7B, EIF4A2, CD68, CDNF, ARRDC4, IGFBP3, SPATA2L, PPM1M, FRAT1, THBS4, VWA7, PHYHIP, RASA3, RAD9B, IGFLR1, CCDC158, GRAMD1A, H4C9, TSLIG3C, CAPN5, PLSCR4, ADAM28, VASN, RSPH4A, KLHL24, PGBD1, FLT3LG, FAM47E, CREBRF, FGF14, TMEM121, ENPP3, EEPD1, AFF2, HYAL1, SOCS1, DPY30, TENT5C, CCDC28A, PCMTD1, CCDC3, ADM, FCGRT, H1-0, H3C10, SNAI3, ESPN, GSDMB, EGR3, MEGF11, APOC1, MAK, CACNG8, GLUD2, HIC1, NKPD1, LIPG, MST1, TRAF3IP2, L3MBTL1, DISP3, PIP4P2, YPEL1, BAIAP3, C1QTNF6, FBLN7, PMEL, PCDHGC3, HOXC10, CAPS, PTPRU, CD209, JUNB, NLRC3, CLEC2D, MTHFR, SLC5A3, MAP1A, PTGS2, COL6A2, RASGEF1B, PCDHB4, NPAS1, CASP1, MAST1, PLPPR5, PCDHB15, PHETA1, CYTH2, C19orf18, CAMLG, THBS3, SCN3B, FHL1, PCDHGA4, ASB2, SYBU, GSTM2, BRD3OS, DNAJC4, TMEM252, TPPP, SHF, ATXN7L2, SGK2, ENO4, PCDH12, POU3F3, GJB2, PADI1, VDR, GPRASP3, IGFL1, RUNDC3A, DNAI4, CARF, AK8, ODAD3, HAVCR2, ANGPTL4, FXYD5, SYNGR1, SPAG17, ST6GALNAC4, GBP2, ZNF548, RAB41, MAFB, KCNK12, TCEANC, TMEM107, CFAP20DC, LRRC37B, TXNIP, CLEC4E, CA14, FBN1, MYADM, RUNX3, VEGFB, PCDHB11, KRT86, BICDL2, SARM1, ZNF224, ARRDC3, SAT1, LAMB2, TGFBR2, KCNMB4, CRYL1, CACFD1, SATB1, CMBL, SFR1, IL11RA, HSD17B2, FBXO39, PRRT1, CARMIL3, SMIM3, LMBR1L, SLC49A3, GABRB3, TMEM220, BHLHE40, ATOSA, PIGP, CD72, RHBDL2, PLCD1, F2, TLCD2, ARHGAP22, GSTM3, NOXA1, GRAMD1C, NR3C2, GPR68, BEAN1, PAQR8, FAXDC2, CFAP91, SNX15, TLE2, EPAS1, LIMD2, DNALI1, BTBD19, DRAM2, CYTH4, FOXD2, TRANK1, CHST2, GPSM3, ANGPT4, RBCK1, PCDHA10, SEMA3A, HSD11B2, VNN2, ZNF711, CLDN18, RTL5, MAFA, DUSP4, DACT3, GJA3, MAP10, TMEM150C, BTC, TMEM116, GAB3, PCNX2, ARL4C, PLA2G6, SLC44A2, CLEC2B, IL18R1, NKX3-2, CCND1, ITM2B, AGMO, OPN3, BCL11B, ADGRF3, ZNF467, COL23A1, CFAP210, TMEM255B, STEAP1, ENKUR, RASIP1, ARC, CCDC74B, RSPH1, VMAC, AMY2B, SLC9A9, LAMB4, TSPYL2, DYRK1B, ANTXR2, CALCOCO1, SULF1, ETFBKMT, MR1, DNAH7, KATNAL2, LSMEM1, ZNF846, MEFV, LTB4R, TENT5A, CCDC40, NDRG1, PRKG2, TGFA, ZNF397, IFI44L, ETV1, ARHGEF6, CFAP206, OLFML3, ITGA10, KLHDC8B, PALM2AKAP2, TCN1, TLE6, PPL, TTLL3, DBP, FAM131C, ETNK2, KRT32, NPEPL1, OTUD1, ASAP3, SLC2A12, PTH1R, RCBTB2, HSPA6, HTRA2, C16orf86, ZNF596, CIRBP, C6orf118, MMP2, CSF1R, PLEKHA4, MT-ND2, AKNAD1, MEF2C, REEP6, LRP4, EVI2B, CCDC30, TMEM74B, PLEKHG4B, FAM43A, CKB, NRN1, NME3, SLC6A12, RNASE4, APOBEC3G, ARSA, SMIM10L2A, SLC26A11, ST8SIA4, FBXO32, BACH1, HES1, NBPF19, TNNT1, WFDC10B, AFF3, DYNLT4, SALL2, PTHLH, DMBT1, HEXD, TSC22D3, ANK1, LGALS9, GPR183, KCNE3, SH3PXD2B, HEY1, RAB13, FN3K, PTGFR, ZNF136, FHL3, C12orf76, PLXNA4, TSGA10, ZBTB20, IRF2BPL, CRIP1, GNG7, MUC12, ETV6, SDK2, ZNF432, PLEKHH2, TIMP1, JAK3, FOXS1, EMP1, GDF7, NR4A1, TMEM232, ZFP36, SCG2, CDON, ZNF233, KCNN4, EFNB1, TMEM145, ARHGEF25, SERPING1, OLFM2, BRSK1, DDIT3, CDKL2, TPP1, BTBD16, PIH1D2, PSD2, NHLRC1, GOLGA8N, PCMTD2, IL10RA, CXXC4, RASL11A, GHDC, C17orf113, HRK, TBX6, TREM1, GALT, C2CD4C, SPSB1, PRRT2, GLMP, RAB24, PROS1, PCDH1, SPAG4, ZNF487, PLIN2, NLRP1, TMEM225B, SBSN, RGL3, FBXO6, MSS51, GPR35, CERS1, CCDC191, CFAP276, P2RX4, HECA, CCDC127, MYO5B, FAM167A, KCNT2, IDUA, SNAI2, ZNF454, IFITM10, COXFA4L2, FBXO41, FXYD6, CLSTN3, TPGS1, DNAH6, CATSPERH, SMIM29, PLXND1, SETBP1, ITPKA, AMPD3, TEX22, CHST1, TRIM66, ENPP5, RNF128, DRAXIN, BMF, DNAAF11, DOK6, SNCG, SPACA9, HDAC5, CREG2, TMEM91, FRAT2, LDAF1, HFE, MAN1A1, ALDOB, WEE1, CMC4, PIERCE1, PBXIP1, STX1A, TLR4, VKORC1, DRC7, COL22A1, PAQR5, RNF208, IGBP1, TMEM178A, RNF32, KAZALD1, SGSH, CFAP119, TRIB2, YPEL2, OR10Q1, TFPI2, FAM89B, GATA6, C1S, TNFRSF11A, MCF2L, IRS2, ST3GAL1, AQP4, SOX13, PTPRH, SNED1, RRAS, ADHFE1, FOXL1, ATF3, SPRED3, ADAM19, TSC22D1, WWC3, HS3ST3B1, LAMA5, KIZ, CFAP96, PSORS1C1, LNX1, ACCS, KCNQ3, FOXO4, MYLIP, ITGA3, PPP1R14C, GRM8, GALNT9, PINLYP, SOX6, KLHL15, TNFSF4, SSPN, TINAG, ZMAT1, TMEM51, HES7, C8orf34, OR2A4, ITM2C, PTPN22, ODAD4, PLA2R1, CCNL1, NKD2, TRIM9, BRINP2, LSP1, RASSF4, PCDHGA11, GAD1, PLK3, DEPTOR, SHANK1, TTC23L, MINDY1, TSNAXIP1, ADAMTS13, PPT2, HPCAL1, GSN, DLX4, LINGO2, FCHSD1, MAPK3, ZEB2, DAB2IP, JARID2, HAS3, PTGS1, PIK3IP1, GRIN3A, SERTAD1, FAM228B, FXYD2, TMEM38A, EVA1A, STPG3, SCNN1D, CALB2, CTSB, SYTL4, RASD1, KCNK3, ERFE, ERMAP, CDK5R2, ZNF474, CACNA1G, SEMA4B, PHLDA1, NHSL2, METTL27, C2, CRTC1, PLLP, TCEAL8, C3AR1, ADGRE5, UNC79, FIBCD1, IGFL2, NMB, PITPNC1, LIN7A, CFAP44, WBP1, CD22, ACSM5, CLMP, TMC4, ESRRG, VGLL4, RAB2B, HMGA1, PDE6B, SMIM1, RGS2, C7orf57, VPS37D, RGCC, ZFYVE19, EPOR, TNFRSF11B, POLD4, MPG, CATSPERG, FAM229A, RTP4, EEIG1, KCNC3, DNASE1L1, PKIG, MAF, PLAU, SLC25A45, DRD4, CMTM3, GLUL, ARMH1, CUBN, RAPGEF5, ZNF20, ADAMTS14, ANG, ASMTL, TTYH2, SLIT2, FAM229B, SLITRK4, PLAUR, ITGB4, H3C6, CLEC18B, MMP11, ZNF324, SPSB3, ATP6V1G2, CDC42BPG, SEZ6L2, DYNC2LI1, PLEKHA1, OSCAR, PCDHB13, GOLT1A, TUBG2, PIWIL4, EPHB6, SLC1A3, GPX5, GPER1, NR1D1, AGBL2, GOLM2, CBX4, IRF7, GNG2, GLIPR1L1, PARP3, PSD4, MATN1, SAXO4, FBXL15, GNRH1, LAT, CARD19, GPR146, ABCD1, DNM3, PER2, MDK, VN1R1, SYT12, VAMP1, CCNB1IP1, AMBP, TNXB, SLITRK2, BTG1, TP53INP1, IL17RE, H1-2, DSCAML1, MAMSTR, C19orf81, SMOX, TSPAN31, TRPM8, ZNF391, PGGHG, FCGR2A, BHLHE41, MMP25, KLC4, RSPH14, ERBB3, TNFSF13B, TLE3, ARSD, IFI44, ETV4, PADI3, RCN3, DUSP19, NDST3, SLC9A3, ZNF334, HILPDA, OSR1, DGKI
